Source: Rummagene, which extracts columns of genes from supplementary tables. Genes are given as human symbols even where the study used another organism, and not in the table's order.

Genes (8): BOP1 BUB1B ECM1 HCLS1 NOTCH3 PCK2 SCAMP3 SNRPD2
Column: fmed-12-1520380.nxml-TABLE_1-Hub_genes

Paper: PMC12066630
